Paper: PMC4317169 (part 1 of 4)
Source: Rummagene, which extracts columns of genes from supplementary tables. Genes are given as human symbols even where the study used another organism, and not in the table's order.

Column: supp_gr.181016.114_FileS4.txt--gene
Caption: Supplemental Material
Genes (650): ABCC4, ABCF1, ABHD11, ABHD17A, ABHD4, ABI1, ACAA2, ACAD8, ACBD4, ACCS, ACOT9, ACTR3B, ADAM9, ADARB1, AGAP1, AGTRAP, AHCY, AHDC1, AKAP9, AKR1A1, AKR1B1, ALAS2, ALDH1L2, ALDH5A1, ALG9, ALKBH2, AMZ2, ANKHD1, ANKLE2, ANKMY1, ANKRA2, ANKRD10, ANKRD36B, ANKS6, AP1G2, AP3S2, APLP2, APOO, AQP10, ARAP1, ARFGEF2, ARFRP1, ARHGAP17, ARHGAP6, ARHGEF11, ARHGEF6, ARHGEF7, ARID1B, ARID4B, ARMC10, ARRDC1, ASPSCR1, ASRGL1, ATF2, ATF7IP2, ATG13, ATG4D, ATG9A, ATP11C, ATP13A1, ATP2C1, ATP5F1D, ATXN2L, AUH, BAZ1A, BAZ1B, BAZ2A, BBS2, BBS7, BCKDHB, BCL7B, BCOR, BMP2K, BOLA2, BPHL, BPNT2, C1orf159, C1orf52, C22orf39, C3orf18, CAD, CALCOCO1, CAPN7, CAPRIN2, CARD19, CARM1, CASC3, CASP10, CASP8, CC2D1B, CCDC136, CCDC14, CCDC18, CCDC88B, CCDC91, CCHCR1, CCNL2, CCP110, CCR6, CCS, CD33, CD46, CD53, CDCA7, CDK10, CDK11A, CDPF1, CENPI, CENPT, CEP250, CEP290, CEP43, CEP57, CEP78, CEP83, CERS4, CES2, CFAP263, CHAF1A, CHCHD7, CHD1, CHD2, CHD4, CHTF18, CIRBP, CLASP1, CLASRP, CLCN5, CLINT1, CLN6, CLNS1A, CNPY3, CNST, COG1, COG7, COPS8, COQ4, COQ5, CPNE7, CR1L, CREB1, CROCC, CRY1, CRYZ, CSNK1G1, CSNK1G2, CSPP1, CTNNB1, CYBC1, DAPK3, DCAF10, DCAF11, DCAF16, DCAF6, DCLRE1C, DCUN1D4, DCUN1D5, DDX17, DDX39B, DGCR8, DGLUCY, DGUOK, DHDH, DIMT1, DMTF1, DNAJC12, DNAJC4, DNM1L, DPH7, DPP8, DRAM2, DROSHA, DTYMK, DYRK4, DZIP3, E2F6, EAF2, EBPL, EEF1D, EFHC1, EHMT1, EI24, EIF3E, EIF4A2, ELAPOR2, ELF2, ELOC, ENTPD4, ENTPD5, ENTREP3, EZH2, FADS3, FAHD2A, FAHD2B, FAM177A1, FAM193B, FAM219B, FAM76A, FAR1, FBXL5, FBXW2, FHIP2B, FIGNL1, FKBP9, FLT3LG, FLVCR1, FNBP1, FNBP4, FNTB, FOXP4, FRG1, FRMD8, FTSJ3, FUZ, G3BP1, GABPB1, GALE, GDAP2, GK5, GLA, GLE1, GLI4, GLMP, GLYR1, GMPR2, GOLGA1, GOLGA2, GON7, GPBP1L1, GPCPD1, GRB10, GTF2H2C, GTF2IRD1, GULP1, GYPB, HACL2, HCFC1R1, HCN3, HDAC10, HDAC6, HDAC7, HEATR6, HERC1, HERC2, HEXD, HIRA, HIRIP3, HNRNPC, HNRNPH1, HP1BP3, HPS1, HPS4, IFT122, IKZF1, IL15RA, ILK, ILKAP, IMMP1L, IMMT, INO80E, INTS10, INTS4, IQGAP3, IREB2, ISYNA1, ITGAE, ITIH5, IZUMO4, JMJD7-PLA2G4B, JMJD8, JRK, KARS1, KAZN, KCTD15, KEL, KIF21B, KLHDC10, KLHL17, KLHL22, KMT2D, KMT5A, KNL1, KRABD3, LCAT, LLGL1, LMBR1L, LMO2, LNPK, LRP8, LRRC45, LRRC75B, LRRCC1, LSM14A, LTBP4, LTBR, LZTR1, MACROD1, MAGOHB, MAN1B1, MAN2A2, MAP3K7, MAP4, MAP4K3, MAPK12, MAPK8, MAPK8IP3, MAPKAPK5, MATR3, MCM3, MCM8, MED15, MED24, MEGF8, MEIOB, MELK, METTL25B, METTL5, MIF4GD, MIPOL1, MIS12, MKNK2, MON2, MOV10, MPHOSPH9, MPI, MRPL32, MRPL33, MTG1, MTHFR, MTMR1, MTMR14, MTMR2, MTO1, MTPAP, MTRR, MXD3, MYB, MYL4, MYNN, MZF1, NAA80, NADK, NADSYN1, NAPRT, NCAPD2, NCAPG2, NCOA6, NCOR1, NDEL1, NDUFAF6, NDUFB5, NDUFS2, NEDD4, NEMF, NEURL4, NME3, NOM1, NOP14, NOSIP, NPHP4, NPIPA1, NPIPB4, NPL, NPRL2, NPRL3, NT5C2, NUDT13, NUF2, NUP50, OBSCN, OFD1, OGFOD2, OSGEP, OTUD5, OXR1, P3H1, PABIR2, PACRGL, PAIP1, PAOX, PARD3, PAXX, PCDH9, PCGF3, PCM1, PCYOX1L, PCYT2, PDE3B, PDE4DIP, PDGFRA, PEX1, PEX2, PEX6, PFAS, PGBD2, PGGHG, PHF11, PHF20L1, PHF7, PHKB, PHKG2, PHTF2, PIF1, PIGF, PIGG, PIGP, PILRB, PISD, PKP4, PLAUR, PLCG1, PLD3, PLK3, PMPCA, POLDIP3, POLE2, POLG2, POLR1H, POMT2, POTEE, PPIP5K2, PPP1R13L, PPP1R35, PPP2R5C, PRC1, PREP, PRKAR2A, PRKCSH, PRP4K, PRPF18, PRRC2C, PRTFDC1, PSMG1, PTDSS2, PTPN4, PUM1, PXN, R3HDM1, RAB3IP, RAB40B, RABGGTB, RAD51D, RBCK1, RBM5, RBP5, RCCD1, RDH13, REDIC1, RELA, REPIN1, RESF1, REV1, REX1BD, REXO5, RFC5, RFESD, RFXANK, RGS12, RGS14, RHOT1, RINT1, RIOK1, RNF216, RNF34, RNFT1, RPGRIP1L, RPL21, RPL41, RPP14, RPRD1A, RUBCN, SAFB2, SCLY, SCRIB, SCRN2, SDSL, SEC31B, SEMA4B, SENP5, SEPTIN2, SEPTIN5, SETD4, SETD5, SETD6, SETX, SGF29, SHFL, SIRT7, SKP2, SLC11A2, SLC15A4, SLC25A14, SLC25A36, SLC29A1, SLC35E2B, SLC6A8, SLC7A6, SLMAP, SLX1A, SMC4, SNAPC4, SNIP1, SNRPD2, SNUPN, SP140L, SPDL1, SPDYC, SPOP, SPPL2A, SPPL2B, SPTA1, SREBF1, SREK1, SRP9, SRRM1, SRRM2, SRRT, SRSF1, SRSF11, SRSF2, SRSF3, SRSF5, SS18L1, SSX1, ST6GALNAC4, ST7, STARD3, STAT6, STRADA, STRN3, SYNJ2, TAF1C, TAF1D, TAFAZZIN, TANK, TARBP1, TARBP2, TARS2, TCAF2, TCF4, TCIRG1, TCOF1, TECPR1, TERF1, TESMIN, TESPA1, TFE3, TFPI, TIA1, TIAL1, TJP2, TKFC, TMEM107, TMEM116, TMEM126A, TMEM138, TMEM150A, TMEM234, TMEM237, TMEM25, TMEM250, TMEM41B, TMEM94, TNRC6A, TOP3B, TOR1B, TP53BP1, TPP2, TRA2A, TRAIP, TRAK2, TRAPPC11, TRAPPC13, TRDMT1, TRIM33, TRIM65, TRIOBP, TRIQK, TRMT1, TRMT2B, TRNAU1AP, TRPC4AP, TRPT1, TRPV6, TSEN15, TSNAX, TSR1, TTLL4, TUBGCP3, UAP1, UBA2, UBE2D4, UBE2O, UBE3A, UBFD1, UBP1, UBR4, UBR5, UFD1, UGGT2, UHRF2, ULK3, UMAD1, UNC45A, UQCC5, UROS, USP20, USP21, USP34, USP45, VEZT, VPS29, VPS41, VTI1A, VWDE, WARS2, WDR45, WDR6, WDR77, WRNIP1, WSB1, XRRA1, YBEY, YPEL5, YTHDC1, ZBTB21, ZBTB43, ZDHHC12, ZFAND1, ZFYVE16, ZGPAT, ZMAT5, ZMYND8, ZNF195, ZNF207, ZNF23, ZNF250, ZNF267, ZNF430, ZNF473, ZNF496, ZNF514, ZNF655, ZNF692, ZNF717, ZNF718, ZNG1A, ZNG1B, ZSWIM7, ZSWIM8

Column: supp_gr.181016.114_FileS4.txt--geneName
Caption: Supplemental Material
Genes (656): ABCC4, ABCF1, ABHD11, ABHD17A, ABHD4, ABI1, ACAA2, ACAD8, ACBD4, ACCS, ACOT9, ACTR3B, ADAM9, ADARB1, AGAP1, AGTRAP, AHCY, AHDC1, AKAP9, AKR1A1, AKR1B1, ALAS2, ALDH1L2, ALDH5A1, ALG9, ALKBH2, AMZ2, ANKHD1, ANKLE2, ANKMY1, ANKRA2, ANKRD10, ANKRD36B, ANKS6, AP1G2, AP3S2, APLP2, APOO, AQP10, ARAP1, ARFGEF2, ARFRP1, ARHGAP17, ARHGAP6, ARHGEF11, ARHGEF6, ARHGEF7, ARID1B, ARID4B, ARMC10, ARRDC1, ASPSCR1, ASRGL1, ATF2, ATF7IP2, ATG13, ATG4D, ATG9A, ATP11C, ATP13A1, ATP2C1, ATP5F1D, ATXN2L, AUH, BAZ1A, BAZ1B, BAZ2A, BBS2, BBS7, BCKDHB, BCL7B, BCOR, BMP2K, BOLA2, BOLA2B, BPHL, BPNT2, C1orf159, C1orf52, C22orf39, C3orf18, CAD, CALCOCO1, CAPN7, CAPRIN2, CARD19, CARM1, CASC3, CASP10, CASP8, CC2D1B, CCDC136, CCDC14, CCDC18, CCDC88B, CCDC91, CCHCR1, CCNL2, CCP110, CCR6, CCS, CD33, CD46, CD53, CDCA7, CDK10, CDK11A, CDPF1, CENPI, CENPT, CEP250, CEP290, CEP43, CEP57, CEP78, CEP83, CERS4, CES2, CFAP263, CHAF1A, CHCHD7, CHD1, CHD2, CHD4, CHTF18, CIRBP, CLASP1, CLASRP, CLCN5, CLINT1, CLN6, CLNS1A, CNPY3, CNST, COG1, COG7, COPS8, COQ4, COQ5, CPNE7, CR1L, CREB1, CROCC, CRY1, CRYZ, CSNK1G1, CSNK1G2, CSPP1, CTNNB1, CYBC1, DAPK3, DCAF10, DCAF11, DCAF16, DCAF6, DCLRE1C, DCUN1D4, DCUN1D5, DDX17, DDX39B, DGCR8, DGLUCY, DGUOK, DHDH, DIMT1, DMTF1, DNAJC12, DNAJC4, DNM1L, DPH7, DPP8, DRAM2, DROSHA, DTYMK, DYRK4, DZIP3, E2F6, EAF2, EBPL, EEF1D, EFHC1, EHMT1, EI24, EIF3E, EIF4A2, ELAPOR2, ELF2, ELOC, ENTPD4, ENTPD5, ENTREP3, EZH2, FADS3, FAHD2A, FAHD2B, FAM177A1, FAM193B, FAM219B, FAM76A, FAR1, FBXL5, FBXW2, FHIP2B, FIGNL1, FKBP9, FLT3LG, FLVCR1, FNBP1, FNBP4, FNTB, FOXP4, FRG1, FRMD8, FTSJ3, FUZ, G3BP1, GABPB1, GALE, GDAP2, GK5, GLA, GLE1, GLI4, GLMP, GLYR1, GMPR2, GOLGA1, GOLGA2, GON7, GPBP1L1, GPCPD1, GPS2, GRB10, GSTT1, GTF2H2C, GTF2I, GTF2IRD1, GULP1, GYPB, HACL2, HCFC1R1, HCN3, HDAC10, HDAC6, HDAC7, HEATR6, HERC1, HERC2, HEXD, HIRA, HIRIP3, HNRNPC, HNRNPH1, HP1BP3, HPS1, HPS4, IFT122, IKZF1, IL15RA, ILK, ILKAP, IMMP1L, IMMT, INO80E, INTS10, INTS4, IQGAP3, IREB2, ISYNA1, ITGAE, ITIH5, IZUMO4, JMJD7-PLA2G4B, JMJD8, JRK, KARS1, KAZN, KCTD15, KEL, KIF21B, KLHDC10, KLHL17, KLHL22, KLHL23, KMT5A, KNL1, KRABD3, LCAT, LLGL1, LMBR1L, LMO2, LNPK, LRP8, LRRC45, LRRC75B, LRRCC1, LSM14A, LTBP4, LTBR, LZTR1, MACROD1, MAGOHB, MAN1B1, MAN2A2, MAP3K7, MAP4, MAP4K3, MAPK12, MAPK8, MAPK8IP3, MAPKAPK5, MATR3, MCM3, MCM8, MED15, MED24, MEGF8, MEIOB, MELK, METTL25B, METTL5, MIF4GD, MIPOL1, MIS12, MKNK2, MON2, MOV10, MPHOSPH9, MPI, MRPL32, MRPL33, MTG1, MTHFR, MTMR1, MTMR14, MTMR2, MTO1, MTPAP, MTRR, MXD3, MYB, MYL4, MYNN, MYO19, MZF1, NADK, NADSYN1, NAPRT, NBPF10, NCAPD2, NCAPG2, NCOA6, NCOR1, NDEL1, NDUFAF6, NDUFB5, NDUFB8, NDUFS2, NEDD4, NEMF, NEURL4, NME3, NOM1, NOP14, NOSIP, NPHP4, NPIPB3, NPL, NPRL2, NPRL3, NT5C2, NUDT13, NUF2, NUP50, OBSCN, OFD1, OGFOD2, OSGEP, OTUD5, OXR1, P3H1, PABIR2, PACRGL, PAIP1, PAOX, PARD3, PAXX, PCDH9, PCGF3, PCM1, PCYOX1L, PCYT2, PDE3B, PDE4DIP, PDGFRA, PEX1, PEX2, PEX6, PFAS, PGBD2, PGGHG, PHF11, PHF20L1, PHF7, PHKB, PHKG2, PHTF2, PIF1, PIGF, PIGG, PIGP, PILRB, PISD, PKP4, PLAUR, PLCG1, PLD3, PLK3, PMPCA, POLDIP3, POLE2, POLG2, POLR1H, POMT2, POTEE, PPIP5K2, PPP1R13L, PPP1R35, PPP2R5C, PPP4R3B, PRC1, PREP, PRICKLE4, PRKAR2A, PRKCSH, PRP4K, PRPF18, PRRC2C, PRTFDC1, PSMG1, PTDSS2, PTPN4, PUM1, PXN, R3HDM1, RAB3IP, RAB40B, RABGGTB, RAD51D, RBCK1, RBM5, RBP5, RCCD1, RDH13, REDIC1, RELA, REPIN1, RESF1, REV1, REX1BD, RFC5, RFESD, RFXANK, RGS12, RGS14, RHOT1, RINT1, RIOK1, RNF216, RNF34, RNFT1, RPGRIP1L, RPL21, RPL41, RPP14, RPRD1A, RPSA2, RUBCN, SAFB2, SCLY, SCRIB, SCRN2, SDSL, SEC31B, SEMA4B, SENP5, SEPTIN5, SETD4, SETD5, SETD6, SETX, SGF29, SHFL, SIRT7, SKP2, SLC11A2, SLC15A4, SLC25A14, SLC25A36, SLC29A1, SLC35E2B, SLC6A8, SLC7A6, SLMAP, SLX1A, SMC4, SNAPC4, SNIP1, SNRPD2, SNUPN, SP140L, SPDL1, SPDYC, SPOP, SPPL2A, SPPL2B, SPTA1, SREBF1, SREK1, SRP9, SRRM1, SRRM2, SRRT, SRSF1, SRSF11, SRSF2, SRSF3, SRSF5, SS18L1, SSX1, ST6GALNAC4, ST7, STARD3, STAT6, STRADA, STRN3, SYNJ2, TAF1C, TAF1D, TANK, TARBP1, TARBP2, TARS2, TCAF2, TCF4, TCIRG1, TCOF1, TECPR1, TERF1, TESMIN, TESPA1, TFE3, TFPI, TIA1, TIAL1, TJP2, TKFC, TMEM107, TMEM116, TMEM126A, TMEM138, TMEM150A, TMEM234, TMEM237, TMEM25, TMEM250, TMEM41B, TMEM94, TNRC6A, TOP3B, TOR1B, TP53BP1, TPP2, TRA2A, TRAIP, TRAK2, TRAPPC11, TRAPPC13, TRDMT1, TRIM33, TRIM65, TRIOBP, TRIQK, TRMT1, TRMT2B, TRNAU1AP, TRPC4AP, TRPT1, TRPV6, TSEN15, TSNAX, TSR1, TTLL4, TUBGCP3, UAP1, UBA2, UBE2D4, UBE2F, UBE2O, UBE3A, UBFD1, UBP1, UBR4, UBR5, UFD1, UGGT2, UHRF2, ULK3, UNC45A, UQCC5, UROS, USP20, USP21, USP34, USP45, VEZT, VKORC1, VPS29, VPS41, VTI1A, VWDE, WARS2, WDR45, WDR6, WDR77, WRNIP1, WSB1, XRRA1, YBEY, YPEL5, YTHDC1, ZBTB21, ZBTB43, ZDHHC12, ZFAND1, ZFYVE16, ZGPAT, ZMAT5, ZMYND8, ZNF195, ZNF207, ZNF23, ZNF250, ZNF267, ZNF430, ZNF473, ZNF496, ZNF514, ZNF655, ZNF692, ZNF717, ZNF718, ZNG1A, ZNG1B, ZSWIM7, ZSWIM8

Column: supp_gr.181016.114_FileS2.txt--gene
Caption: Supplemental Material
Genes (1679): AACS, AASDH, ABCA7, ABCD3, ABHD17A, ABHD18, ABI1, ABI2, ABITRAM, ABO, ABRAXAS1, ABTB1, ACAA1, ACAA2, ACAD10, ACAD8, ACADVL, ACCS, ACIN1, ACOT9, ACSM3, ACTR3B, ADAM9, ADAMTS14, ADAMTSL4, ADAT3, ADCY3, ADD3, ADGRE5, AFDN, AFG2B, AFMID, AGAP1, AGAP4, AGTRAP, AHDC1, AHNAK, AIG1, AKAP9, AKR1A1, AKR1C2, AKT2, ALAD, ALAS2, ALDH16A1, ALDH4A1, ALDH5A1, ALDOC, ALG13, ALG2, ALG3, ALG8, ALKBH2, ALKBH3, ALKBH6, AMBRA1, AMDHD2, ANAPC10, ANAPC11, ANAPC16, ANAPC5, ANK1, ANKFY1, ANKHD1, ANKMY1, ANKRD10, ANKRD13B, ANKRD13D, ANKRD52, ANKS6, ANKZF1, ANLN, ANO9, AP1G2, AP1S2, AP2M1, AP3D1, AP3M1, AP3M2, AP5Z1, APEH, APOBEC3B, APOO, APTX, ARFGAP3, ARFIP1, ARFIP2, ARGLU1, ARHGAP12, ARHGAP17, ARHGAP21, ARHGAP6, ARHGEF11, ARHGEF7, ARID1A, ARID1B, ARL14EP, ARL16, ARMC10, ARNT, ARPC4, ASAP3, ASB1, ASB8, ASCC1, ASPM, ATAD3A, ATAD3B, ATE1, ATF2, ATF5, ATF7IP2, ATG2A, ATG4A, ATG4B, ATM, ATP11B, ATP11C, ATP13A3, ATP7A, ATPAF2, ATR, ATRX, ATXN2, ATXN2L, AUH, AUP1, AURKA, AXIN1, AZIN1, B3GALNT2, BABAM2, BAG6, BAIAP2, BAZ2A, BCAP29, BCAT2, BCCIP, BCKDHB, BCL2L11, BCLAF1, BCOR, BCORL1, BECN1, BICD1, BIN3, BIRC6, BKGD, BLZF1, BMP2K, BOLA3, BORA, BPNT2, BPTF, BRAT1, BRD4, BRD8, BRD9, BRWD1, BSDC1, BTAF1, BTBD2, BTN2A1, BUB3, BZW2, C11orf24, C19orf47, C1D, C1orf159, C1orf174, C1orf52, C20orf96, C22orf39, C2CD2L, C4orf33, C6orf52, C8orf76, CAD, CAMK2G, CAPN10, CAPN2, CAPN7, CAPRIN2, CARM1, CASC3, CASP10, CASP8, CAST, CATSPER2, CBLB, CBS, CCDC107, CCDC136, CCDC138, CCDC14, CCDC186, CCDC28B, CCDC66, CCDC74A, CCHCR1, CCNL1, CCNL2, CCNT1, CCT5, CD37, CD46, CD47, CD53, CD58, CD59, CD80, CDADC1, CDC14B, CDC16, CDC37, CDC42BPA, CDC7, CDCA3, CDCA7, CDK10, CDK5RAP3, CDS2, CDV3, CEBPZ, CELF1, CENPC, CENPI, CENPK, CENPO, CENPT, CENPV, CENPW, CEP104, CEP170, CEP295, CEP44, CEP57L1, CEP70, CEP78, CEP95, CFAP119, CFLAR, CHAMP1, CHCHD7, CHD2, CHD3, CHEK1, CHEK2, CHFR, CHID1, CHKB, CHMP4C, CHORDC1, CHPF2, CHTF18, CHTOP, CIAO3, CIP2A, CIRBP, CIT, CKLF, CLASP1, CLASRP, CLCN5, CLCN6, CLCN7, CLDN15, CLIP1, CLK4, CLN6, CLNS1A, CLOCK, CLSPN, CNOT1, CNOT2, CNOT9, CNPY2, CNST, CNTRL, CNTROB, COA1, COCH, COG7, COG8, COLGALT2, COMMD2, COMMD3, COPE, COPS2, COPS5, COPS7B, COPS8, COQ3, COQ6, CORO7, CORO7-PAM16, COX15, COX20, CPNE1, CPNE7, CPSF1, CPSF3, CPSF4, CRACR2B, CRAMP1, CRBN, CREBZF, CRELD1, CREM, CRYZ, CRYZL1, CS, CSAD, CSAG1, CSNK1D, CSNK1E, CTDSPL2, CTH, CTNNB1, CTSB, CUL7, CUL9, CUTC, CUX1, CXXC1, CYB5R5, D2HGDH, DALRD3, DAPK3, DBF4, DCAF10, DCAF6, DCAF8, DCP2, DCTD, DCTN2, DCTN3, DCUN1D4, DCUN1D5, DCXR, DDR1, DDRGK1, DDX19A, DDX39A, DDX39B, DDX42, DDX46, DDX5, DDX50, DDX51, DDX55, DDX59, DECR2, DEF8, DENND4B, DENND5A, DEPDC4, DERL2, DFFA, DGAT1, DGCR2, DGCR6, DGCR6L, DGCR8, DGKE, DGLUCY, DGUOK, DHDH, DHRS1, DHX15, DHX29, DHX34, DHX9, DIMT1, DIP2A, DIS3, DLG1, DLG5, DLGAP5, DMAC2, DMTF1, DMTN, DMXL2, DNAAF3, DNAH14, DNAJC10, DNAJC2, DNHD1, DNM1L, DNM2, DNMT3B, DNPH1, DOCK11, DONSON, DOT1L, DPH3, DPH5, DPH7, DPM1, DPP7, DPP8, DPP9, DPY19L3, DRAM2, DRC8, DROSHA, DSN1, DTWD1, DTX2, DXO, DYNC1LI2, DYRK4, EAF1, EBPL, ECI2, ECM1, ECT2, EDC3, EDRF1, EEF1B2, EEF1D, EEF2KMT, EFCAB11, EFHC1, EFHD2, EFR3A, EHMT2, EI24, EIF2B5, EIF3B, EIF4A2, EIF4H, ELAPOR2, ELK1, ELMO2, ELOC, ELP1, ELP2, ELP6, EMC6, EME1, EMSY, ENGASE, ENKD1, ENOSF1, ENTR1, EPB41, EPHB6, EPRS1, ERBIN, ERCC1, ERCC2, ERCC3, ERLIN1, ESPL1, ESYT2, ETHE1, ETV1, EXO1, EXOC1, EXOC3L1, EXOC7, EXOSC1, EXOSC9, EZH1, EZH2, FAAP100, FAAP20, FADS3, FAHD2A, FAM114A1, FAM135A, FAM193A, FAM193B, FAM219B, FAM3A, FAM76A, FAM86B1, FANCA, FANCG, FANCI, FARP2, FASTK, FBXL12, FBXL13, FBXL5, FBXL8, FBXO25, FBXO3, FBXO4, FBXO44, FBXO9, FCGR2A, FCHSD1, FCSK, FEZ2, FIP1L1, FIS1, FKBP7, FKBP9, FLNA, FLNC, FLOT1, FLVCR1, FN1, FNTB, FOXH1, FOXK1, FOXM1, FRG1, FTSJ1, FUS, FUT1, FXR1, GAB2, GABPB1, GAK, GALNT11, GALNT7, GANC, GAPVD1, GBA2, GCFC2, GDPD5, GFM2, GGA1, GGA2, GGCT, GINS3, GIT2, GLI4, GLYR1, GMEB1, GMIP, GMPPA, GMPR2, GNAS, GNB1L, GNB3, GNPDA1, GNPTAB, GNPTG, GOLGA1, GOLGA3, GOLGA8B, GOLIM4, GOLPH3L, GON4L, GON7, GPAT4, GPBP1, GPBP1L1, GRIPAP1, GRK6, GSE1, GTF3C2, GTPBP2, GTPBP3, GUSB, GYPA, GYPB, H2AC6, H2BC15, HADHA, HAGHL, HARS2, HAUS2, HAUS7, HBE1, HDAC10, HDAC3, HDAC7, HDGFL3, HEATR1, HECTD1, HECTD3, HELLS, HELZ2, HERC1, HERC2, HEXD, HIBCH, HIRA, HJURP, HLTF, HM13, HMG20B, HMGCR, HMGCS1, HMGN3, HMGN5, HMMR, HNRNPA1, HNRNPC, HNRNPD, HNRNPDL, HNRNPH1, HNRNPK, HNRNPLL, HNRNPM, HNRNPU, HOXB3, HP1BP3, HPCAL1, HPS1, HPS4, HPS5, HRAS, HSD17B1, HSD17B7, HSF1, HSF2, HSF4, ICAM4, IDE, IFT122, IFT172, IFT20, IFT46, IFT80, IGSF3, IKBKB, IKZF5, IL17RC, IMMP1L, IMMP2L, IMMT, IMPA1, ING3, INO80E, INPP5K, INPPL1, INTS13, INTS14, INTS3, INTS4, INTS6L, INTS8, IP6K2, IPO13, IPO9, IQCB1, IQSEC1, ISCU, ISOC2, ISYNA1, ITGB1BP1, ITGB3BP, ITM2A, ITM2C, IVNS1ABP, JAG2, JKAMP, JMJD1C, JMJD7-PLA2G4B, JMJD8, JOSD2, KANSL3, KARS1, KAT2A, KAT5, KAZN, KBTBD3, KCNH2, KCTD13, KCTD15, KCTD20, KDM3A, KDM4B, KDM4C, KDM6A, KEL, KHDC4, KHSRP, KIAA0319L, KIF13A, KIF18B, KIF23, KIF3C, KIFC3, KISS1R, KIZ, KLC1, KLC2, KLF3, KLHL12, KLHL24, KMT2C, KMT2D, KMT5C, KNOP1, KSR1, KTN1, L2HGDH, L3MBTL1, L3MBTL2, LARP1, LARP4, LATS1, LBR, LCMT1, LDAF1, LDAH, LEF1, LETMD1, LGALS8, LIG1, LIG3, LLGL1, LLPH, LMAN2L, LMBR1, LMF2, LPCAT4, LPIN1, LRCH4, LRIF1, LRP8, LRR1, LRRC23, LRRC40, LRRC42, LRRCC1, LRRFIP2, LRWD1, LSM14A, LSR, LSS, LTA4H, LTBP3, LTBP4, LTBR, LUC7L, LUC7L2, LUC7L3, LUZP1, LYN, LYRM1, LZTR1, MACROD1, MACROH2A1, MAEA, MAF1, MAGEA2B, MAGEA3, MAGI1, MAGOHB, MAMDC4, MAN2A2, MAN2B1, MAN2C1, MAP4, MAP4K2, MAP4K3, MAP4K4, MAPDA, MAPK12, MAPK3, MAPK8, MAPK8IP3, MAPK9, MAPKAP1, MARCHF6, MARCHF8, MATCAP1, MATR3, MAU2, MAX, MBD1, MBD6, MBIP, MBTD1, MCM3, MCM8, MCRIP1, MCRIP2, MCRS1, MCUR1, MDC1, MECR, MED15, MED16, MED24, MED8, MEF2C, MEGF8, MEIOB, MELK, METAP1D, METTL14, METTL17, METTL22, METTL25B, METTL26, METTL6, MFF, MFGE8, MGME1, MGRN1, MIB2, MICAL1, MICAL2, MICALL2, MIF4GD, MIIP, MINK1, MIS18BP1, MITD1, MKS1, MLEC, MLH1, MLLT10, MNAT1, MNMIP1, MORF4L2, MORN1, MOV10, MPDU1, MPHOSPH9, MPI, MPPE1, MPRIP, MPST, MPV17, MR1, MRGBP, MRI1, MRPL32, MRPL33, MRPL52, MRPL55, MRPS10, MRPS18C, MRPS24, MRPS28, MRPS6, MRRF, MRS2, MSANTD2, MSH5, MSI2, MSL1, MSL3, MTA1, MTCH1, MTERF2, MTF2, MTFR1, MTHFD1, MTHFD2L, MTHFSD, MTIF2, MTMR14, MTMR2, MTMR3, MTNAP1, MTO1, MTOR, MTRES1, MTRR, MUS81, MXD3, MYCL, MYEOV, MYL4, MYL6, MYLIP, MYNN, MYO9B, MYRF, MYSM1, N4BP2, NAA11, NAA25, NAA38, NABP1, NADK, NADSYN1, NAE1, NAP1L1, NAPRT, NASP, NBAS, NBEAL2, NBPF20, NCAM2, NCAPG2, NCBP2, NCK1, NCOR2, NCSTN, NDC1, NDE1, NDOR1, NDRG2, NDUFAF5, NDUFAF6, NDUFB5, NDUFS3, NECAB3, NELFCD, NENF, NET1, NEURL4, NF1, NFRKB, NGLY1, NIPA2, NIPSNAP3A, NIT1, NKTR, NLK, NLRP1, NME3, NME6, NMNAT1, NOP2, NOP56, NOSIP, NPC1, NPEPPS, NPHP4, NPIPA1, NPIPB4, NPRL3, NR2C2, NR2C2AP, NSD2, NSD3, NSDHL, NSFL1C, NSMCE2, NSUN2, NT5C3A, NTRK1, NUBP2, NUCB2, NUDCD3, NUDT13, NUDT2, NUDT7, NUDT9, NUMA1, NUP214, NUP42, NUP50, NUP54, NUP62CL, NUSAP1, NXF1, OARD1, OCEL1, OCIAD1, ODF2, OGT, OPTN, OR51B5, ORAI2, ORAI3, ORMDL1, OSBPL3, OSGEP, OTUD5, OTUD6B, OXR1, P2RX1, P3H1, P4HA1, P4HA2, PABIR2, PABPC4, PACRGL, PAFAH2, PALS1, PAN2, PAN3, PANK3, PAQR3, PARK7, PARL, PARP6, PARPBP, PATL1, PAXBP1, PAXX, PBRM1, PCBD2, PCED1A, PCF11, PCGF3, PCID2, PCK2, PCM1, PCNP, PCNX3, PCNX4, PCSK4, PCSK7, PCYT1A, PCYT2, PDCD11, PDCD4, PDE8A, PDF, PDGFA, PDGFRA, PDHA1, PDK1, PDXDC1, PEX5, PEX6, PFDN1, PGAP2, PGAP6, PGGHG, PHF1, PHF3, PHF7, PHF8, PHGDH, PHKB, PHKG2, PHYKPL, PI4KA, PI4KB, PIBF1, PICALM, PIDD1, PIEZO1, PIGF, PIGG, PIGL, PIGO, PIGQ, PIK3CA, PIKFYVE, PILRB, PINX1, PKD1, PKP4, PLA2G12A, PLCD1, PLCG1, PLCXD1, PLD1, PLD3, PLEC, PLEKHA5, PLEKHG2, PLEKHM2, PLGRKT, PLK4, PLPPR3, PLSCR3, PMM1, PNISR, PNKP, PNP, PNPT1, POGLUT3, POLB, POLDIP3, POLK, POLL, POLQ, POLR2J2, POMT1, PON2, POT1, PPCDC, PPHLN1, PPIL2, PPIL3, PPM1K, PPOX, PPP1CB, PPP1R12A, PPP1R35, PPP2R3B, PPP2R5C, PPP4R1, PPP4R3A, PPP6R2, PPP6R3, PPT2, PRC1, PRKAA1, PRKAR1B, PRKAR2A, PRKCSH, PRKCZ, PRMT2, PRMT7, PROCA1, PRP4K, PRPF18, PRPF31, PRPF39, PRPSAP1, PRR3, PRRC2C, PRUNE1, PRXL2B, PSAP, PSD4, PSMA4, PSMC3IP, PSMC5, PSMD11, PSMD6, PSME3IP1, PSME4, PSMG1, PSPC1, PTBP1, PTCD3, PTDSS2, PTGES2, PTGES3L-AARSD1, PTGR2, PTP4A3, PTPMT1, PTPRC, PTPRS, PTS, PUF60, PUM1, PUSL1, PWWP3A, PXN, PYCR1, PYM1, QKI, QPCTL, QSOX1, QSOX2, QTRT1, R3HDM4, RAB18, RAB28, RAB4B, RABGGTB, RABL6, RAD1, RAD52, RAD54L, RAD9A, RALGDS, RANGRF, RAP1B, RAP1GAP, RAPGEF2, RASA1, RASA4, RBM12B, RBM19, RBM25, RBM28, RBM3, RBM33, RBM39, RBM41, RBM4B, RBM5, RBM6, RBSN, RCC1, RCC2, RCCD1, RCOR3, RDH13, RECQL4, RELL2, REPIN1, RER1, RERE, RETREG2, RETSAT, RFC4, RFC5, RFESD, RFFL, RFNG, RFX2, RFXANK, RGL2, RHBDD2, RHOBTB1, RHOC, RHOF, RHOT1, RHOT2, RIMKLB, RINT1, RIPK2, RIPOR3, RIT1, RMP64, RNF121, RNF168, RNF19A, RNF216, RNF24, RNF34, RNMT, RO60, RPA2, RPAIN, RPL10, RPL17, RPL21, RPL22L1, RPL41, RPL7L1, RPP30, RPRD1A, RPRD2, RPS6KA4, RPS6KB1, RPS6KC1, RPUSD1, RPUSD3, RPUSD4, RSBN1L, RSKR, RSRC2, RSRP1, RSU1, RTEL1, RTL10, RUFY2, RUFY3, RUNDC1, RWDD2A, RXYLT1, S100A1, SAC3D1, SAE1, SAFB2, SAP130, SAP30L, SARS2, SART3, SBF1, SCAF4, SCARB1, SCART1, SCG3, SCMH1, SCML2, SCRIB, SCRN2, SCYL1, SDAD1, SDCCAG8, SDR39U1, SEC13, SEC31A, SECISBP2, SEL1L, SELENON, SELENOO, SENP6, SEPTIN6, SERBP1, SERGEF, SERHL2, SETD4, SETD5, SETD6, SETDB1, SFI1, SFR1, SGSM2, SGSM3, SH2B1, SH2D3A, SH3BP2, SH3GLB2, SHARPIN, SHLD1, SIGIRR, SIL1, SINHCAF, SIRT2, SIRT7, SKA2, SLC11A2, SLC12A4, SLC13A3, SLC18B1, SLC25A14, SLC25A17, SLC25A19, SLC25A21, SLC25A26, SLC25A29, SLC25A36, SLC25A37, SLC25A39, SLC25A40, SLC25A43, SLC26A6, SLC29A1, SLC35F5, SLC35H1, SLC37A3, SLC38A1, SLC38A5, SLC39A3, SLC39A4, SLC39A7, SLC43A2, SLC44A4, SLC50A1, SLC5A3, SLC5A6, SLC67A2, SLC6A6, SLC75A1, SLC7A11, SLC7A6, SLC9A6, SLC9D1, SLMAP, SLX1A, SMARCD3, SMC6, SMCO4, SMG1, SMIM14, SMIM7, SMPD4, SNAPC5, SNRNP70, SNRPA1, SNRPB, SNX1, SNX5, SP100, SP140L, SPAG4, SPAG5, SPAG9, SPDL1, SPG11, SPICE1, SPIDR, SPIN1, SPIRE1, SPPL2A, SPPL2B, SPSB3, SPTA1, SPTLC1, SRD5A3, SREBF1, SREK1, SRP19, SRP9, SRRM1, SRRM2, SRRT, SRSF1, SRSF10, SRSF11, SRSF2, SRSF3, SRSF5, SRSF6, SRSF7, SS18L1, SSBP3, SSBP4, SSX1, ST6GALNAC1, ST6GALNAC4, STAG2, STAR, STARD3, STARD3NL, STAT5B, STAT6, STEAP1B, STK4, STON2, STRADA, STRAP, STRN3, SUN1, SUN2, SUOX, SUPT5H, SUPT7L, SWI5, SYCP2L, SYK, TAF1, TAF1C, TAF1D, TAF5L, TAF8, TANK, TARBP1, TARBP2, TARS3, TASOR2, TATDN2, TBC1D14, TBC1D31, TCAF2, TCAIM, TCEAL9, TCERG1, TCF19, TCF3, TCIRG1, TEAD3, TEDC2, TENT4A, TEPSIN, TESC, TESMIN, TEX30, TFAM, TFDP2, TFPT, TFRC, TGOLN2, THADA, THAP5, THEM4, THOC2, THOC5, THOC6, THUMPD2, THUMPD3, THYN1, TIA1, TIAL1, TIMM21, TIMM23B, TIMM9, TIMMDC1, TJAP1, TJP2, TLE2, TLK2, TM2D2, TMC6, TMCO6, TMEM106C, TMEM116, TMEM126B, TMEM131, TMEM138, TMEM14B, TMEM14C, TMEM168, TMEM175, TMEM191C, TMEM201, TMEM237, TMEM259, TMEM273, TMEM39A, TMEM39B, TMEM41B, TMEM63A, TMEM74B, TMEM94, TMUB2, TNIK, TNKS, TNPO2, TNRC18, TNRC6A, TNRC6B, TOE1, TOM1, TOP2B, TOP6BL, TOR2A, TP53, TP53BP1, TPCN1, TPD52L1, TPD52L2, TPP2, TPR, TRA2A, TRA2B, TRAF4, TRAPPC12, TRAPPC13, TRAPPC2L, TRAPPC3, TRAPPC6A, TRDMT1, TREX2, TRIM25, TRIM33, TRIM41, TRIT1, TRMO, TRMT1, TRMT13, TRMT2A, TRMT61B, TRNAU1AP, TRNT1, TRPC4AP, TRPM7, TRPT1, TRPV6, TSC22D2, TSEN15, TSEN2, TSLIG1, TSLIG2, TSN, TSR1, TTC14, TTC32, TTF2, TTLL3, TTLL4, TUBGCP3, TUBGCP4, TUG1, TUSC3, TUT1, TUT4, TXNDC11, TXNL4A, TYK2, TYW3, U2AF1, U2SURP, UAP1, UBA2, UBE2D3, UBE2F, UBE2G2, UBE2Q1, UBE2Q2, UBE3A, UBE3B, UBP1, UBR3, UBR4, UBR5, UBTF, UBXN6, UBXN8, UCHL5, UFD1, UHRF2, ULK3, UMAD1, UNC45A, UPF1, UPF3A, UQCC1, UQCRH, URGCP, URI1, UROS, USF2, USP15, USP16, USP20, USP21, USP25, USP28, USP36, USP45, USP8, UTP14C, UTP4, VARS2, VEGFA, VPS28, VPS36, VPS41, VPS9D1, VRK2, VRK3, VTI1A, VWDE, WAC, WARS1, WASHC3, WBP1, WDR11, WDR27, WDR33, WDR4, WDR45, WDR53, WDR6, WDR62, WDR73, WHR1, WHRN, WNK1, WRAP73, WRNIP1, WSB1, WT1, WWOX, XPO1, XPO4, XPOT, XRRA1, YBX3, YDJC, YIF1A, YY1AP1, ZBTB35, ZBTB43, ZBTB44, ZBTB48, ZC3H13, ZC3H14, ZC3H18, ZC3H4, ZCCHC10, ZDHHC16, ZDHHC7, ZFAND1, ZFAND5, ZFAND6, ZFYVE16, ZFYVE9, ZHX1-C8orf76, ZKSCAN5, ZMIZ1, ZMIZ2, ZMYND8, ZNF107, ZNF175, ZNF195, ZNF207, ZNF215, ZNF23, ZNF266, ZNF280D, ZNF326, ZNF33B, ZNF367, ZNF431, ZNF451, ZNF468, ZNF496, ZNF511, ZNF561, ZNF584, ZNF587, ZNF655, ZNF664, ZNF678, ZNF692, ZNF711, ZNF714, ZNF75A, ZNF780A, ZNF791, ZNF821, ZNF83, ZNG1A, ZNG1B, ZNG1E, ZSCAN12, ZSCAN29, ZSCAN32, ZSWIM8, ZUP1, ZWILCH
